Paper: PMC10104878 (part 24 of 99)
Source: Rummagene, which extracts columns of genes from supplementary tables. Genes are given as human symbols even where the study used another organism, and not in the table's order.

Column: 41419_2023_5788_MOESM3_ESM.txt--Unnamed_93
Caption: on five independent GBM expression datasets for all the human TFs [33] (Supplementary Table **S2**)  Supplementary Table S2
Genes (914): KCTD11 RBM34 PBX1 SENP6 MFAP3 CDK7 MSN FOXN4 RNASEH2B LRRK2 GADD45G CCDC198 SUSD6 UBE2O ZNF708 PMPCB TSPAN4 CFP RUNX1 ATE1 ING1 SPATA12 GARIN4 RFTN2 NARS1 C8orf74 NOTCH4 NOTCH2 TSPAN6 NKRF CASP12 FEV HTR3B NPM2 RAB3IL1 SRSF12 PGBD1 STRBP GLYAT RESF1 FOXP4 FGF16 NIN RNF39 ZNF563 TCF4 UBE3A DDX28 CFH HCFC1R1 GSE1 AMMECR1L ADAM20 ILF3 MAGEC3 GPR173 NR2F1 SANBR SHROOM3 PROSER1 LAMA3 LIMK1 CYB5R5 APBB3 IL12RB2 UNC119 B3GNT3 CHD4 UBALD1 BHLHE40 RNF170 ITGA4 ANTXR1 ALX4 ZBTB7C OLIG2 TNK2 SCN2A MARCKS LRPPRC ZNF529 SPACA3 MOCS2 CRABP1 CD1C ARL4C EGFL6 ZNF518A STARD10 CLEC3B TRAPPC10 NFYC TMEM259 HOXB5 ANAPC4 ZNF670 IQCC CHRNA4 FSCN3 GMEB2 INSL4 FAM76A ZNF112 TOM1 CKB SLC39A8 ZKSCAN7 RAD23A BICDL2 ATP2A3 SETX ZNF274 GPRC5A RHBDL1 CYGB SPPL2A FHL2 ART5 NABP1 EIF1AX FASLG ST8SIA4 GPR15 TPX2 HSPBP1 WFIKKN1 KDM1A XDH RRS1 CEBPZ HEMGN CEACAM19 WIPF2 GSTK1 TBC1D13 XRCC1 PKNOX1 ZNF571 COL27A1 ZNF226 FRMPD1 CLDN17 TRAPPC6B LMX1A AHCY SLC38A10 ACTL8 PRR5 CXXC5 CDK3 DMXL1 PHF1 FLRT3 IL1RAPL1 DSG3 PIP5K1A SPATA31E1 CRACR2B ZNF583 KLHL21 SCN1A ZNF175 RERGL CYREN ZNF300 SRC C2 CELF2 TCEA2 ZNF875 ZNF23 ADRM1 RWDD3 SELENON MED20 OSBPL5 TGM7 ETAA1 SERPINC1 MEF2C XPO7 UQCR11 PATL1 SLC39A6 PIH1D2 RLN3 SCN3A GTSF1L OGFR ERI3 CLK3 SETD2 POP5 TRAFD1 EXT1 GNRH2 LTK CD36 FAM9B EVI5 GTF2E2 SNX12 SPPL2C ZNF502 ELMO3 HMCN1 CNKSR2 HOXD3 CLDN4 LYVE1 WDR75 CREB5 CBARP CCNA1 WIZ GCNT4 NOP58 RBBP6 IL1R1 ITIH6 PM20D2 MON1B IRF6 POLRMT HLA-G ZNF334 LBP RARS1 POMT2 TSSC4 C3orf62 TOGARAM1 SSTR2 JAK1 HAVCR2 OR10G2 ATOH8 GSK3A SNRNP48 PITRM1 USP20 SOX4 ATP1B4 CLASP2 CALCR PDPR WDR27 SLCO5A1 EIF3H SLC25A40 TNPO2 RIOK1 MMS22L NPC2 CCDC82 DHX38 ADNP NUP62 CUL4B PRRC2B LBR USP12 YTHDC1 SPIN1 ZFC3H1 GJA10 EXTL2 KCNC3 WHRN TENT4A ASB11 EZH2 RAI2 CTSE CTPS1 ODR4 OR2B3 SETD9 TGFBR3 KANSL2 ARHGAP5 HPS5 SRRM2 SGSM1 DCAF7 CSTF1 FLT3LG IFNGR2 DSG1 RBM19 NR0B2 CSMD2 CCL16 SMPDL3B CAND2 ZFP37 PLEKHH3 COG1 ZNF140 FLRT1 TTC33 COL16A1 KIF3A TRIM47 ALOX15 ZNF14 MSC NUFIP1 RAB5IF ZBTB26 ZNF93 NLRP7 EVL SPRY2 ZNF426 MCAM APOL6 FGF19 GAR1 ZNF91 CAPN10 CYP27A1 PTPRU UBXN11 SPATA32 RMI1 PCDHB1 MAPK8IP3 LAMC1 SPTBN2 ADAM15 KATNBL1 CPA2 CMTM7 SIAH1 SPINT2 PTK6 CEACAM7 DVL2 URGCP ZSCAN16 TNNT3 COPE DAPK1 DTNA CEBPB DHX9 ZNF222 ITGB3 ARHGEF18 CERT1 CTSZ WDR6 BAIAP3 SUCO NALF2 B4GALNT3 HSBP1 LILRA4 RPL36 DGKZ COPS7B DNMT1 MAS1 XKR6 OS9 HPS4 ARHGAP6 NCR2 PIAS2 SLC12A3 ORC2 PIKFYVE DHX40 ZNF566 RAB3D COQ7 GAMT TOP3B HOXB1 MGAT3 COMP BTNL3 BACH2 TTC9C CPNE5 AP2M1 SS18L1 NMT2 ANXA9 MYCBP2 LARP4 GRAMD1A ZNF606 SPATA31G1 LY6E ARL1 STK33 DDX24 RALGPS1 PIP5K1C STIP1 TMEM59 RNF149 NMI GPKOW OR52K2 TRPV5 DAPK3 ZNF202 KIF19 TYSND1 PLCXD3 COG3 NTRK3 ZNF775 DNAI2 ZNF507 KRT80 ADM2 ZNF763 LIMK2 ZBTB40 IP6K3 ZNF182 REG3A CEP43 CRIP1 RPS6KA6 AZI2 TSPAN9 SEMA6A SLC17A9 CALCRL ZNF721 SORBS3 RNF144A RARG COL4A1 THEM6 MAGEA12 CHIC2 RPS3 OR10J1 KPTN TES NOD1 LCA5 UNKL FOXQ1 IBTK RAB11FIP3 PLEKHG6 KBTBD2 ZNF16 NCOR1 MPPED1 CISH STAB2 HINT1 ERBB3 RBM10 MIMS1 RUFY3 APC PLXNB1 TTC39C CELSR2 S1PR1 PMEPA1 KRT38 SLC5A4 NSL1 DAZAP2 EED TRIM45 RBMS1 EGFL7 CACNA1A OSM PACC1 ZNF22 PDIK1L SMG9 FAIM PDE4B CPLANE1 SCNM1 AHDC1 CDKN1B HCLS1 AKAP8L SLC26A8 TGFBRAP1 SLC25A44 ACTR2 PPP2R5E CCDC33 ZNF213 ZSCAN25 ZNF451 ZNF615 SARM1 PURB CACNA1B MEF2A EIF4E2 DBT TEDC2 MYCBP RCN2 CDX4 NRG2 TMEM158 TMEM138 ASGR2 GOLT1A L1CAM MEX3A SAMD9L STXBP2 CORO1C FGFBP3 EDN3 SLC75A1 ZDHHC22 THEMIS GPR137C DPCD MORF4L1 ACTR6 PAXIP1 ATP4A MUC20 ACP3 PLS1 RHO H2AX PTCRA MYC EIF3A STAG2 CHRNB3 WNT6 KBTBD7 PICALM CANT1 GCNT2 HK3 EXOC2 DPP7 FGF3 RBM47 NCOA1 SYNJ2BP CIB1 NUDT21 ELSPBP1 CDK8 UBXN2A PHKB TM9SF3 F3 AFF3 PPP1R17 WDHD1 EPHB4 NLK ZNF292 AANAT RAB40A ZNF416 ALDH3B2 GP2 GALM FBXO46 HTR3A METTL22 TBP PPP1CC APEX1 ZNF572 PCSK7 DPF3 BTAF1 HENMT1 ZKSCAN8 ATP2A2 MED13L DDX1 GBP1 INSL3 SZT2 PSME2 WNT10A SIPA1 TAF1C POLR3G OR2B2 PLCE1 MUSTN1 CDSN KPNA6 ZNF19 PLIN3 TMEM35A UCN2 ZNF217 TIPE2 SOX1 PARP2 ZNF266 ZNF646 ZNF711 ANKRD29 VARS1 TP53BP2 ZNF787 CTH DKKL1 NCR3 BET1 RIPPLY2 NUAK1 KCNH4 NCR1 ZNF530 OTOS POU2AF2 MPZL2 EVX1 HEYL ZNF134 NOP56 NUP155 CHAC2 ASAP1 SLC25A1 CASC3 BTBD2 ZNF219 KLK10 RPS24 ZNF444 EPN3 ZXDC RUSF1 STK38L CHAMP1 ZEB1 HSF4 SKI ZNF710 ASAH2B KCNMA1 LRRC37A3 PHF2 ZNF667 CCDC83 CDX1 RRP8 GPHA2 JARID2 DLG4 DROSHA CRHR2 BICD2 GLP1R CACNA1F ZNF585A SOHLH2 ADAMTS17 MCAT ZIC3 RFXAP TAS2R1 MTOR MISP ZNF77 NOP53 RCBTB2 ZC3H14 ZNF564 NUDT16L1 CXCL3 IFITM2 KLK2 NOCT EPN1 MAU2 IGLL1 MXI1 YKT6 BATF MAST3 BUD23 DEFB1 RNF214 NDC80 DGKQ NPAP1 SFPQ CTSL CHRNA2 LDHA FRMD1 FEM1B VPS72 SPAG16 RPS2 ESRP2 TET3 PGBD4 HOXB7 SLC22A17 PKN2 NOVA1 NFIX CLDN7 SOCS1 KCNA5 RNF8 SCN8A PCOLCE DBN1 TCERG1 LHX1 EHD4 NACA2 RFC3 DLGAP1 CASQ2 GPX5 MS4A5 CABP2 TXNL1 NCAPD3 ZC3H6 NRL PDPN CYP27B1 CDH19 ZNF398 SAE1 RBM22 FOXB1 ATP9A HP1BP3 RAP2A TFAM NCOA6 PHGDH ZCCHC17 KIF23 PAX5 PDK2 UBE2D1 PUM2 MST1 HDAC2 THOC2 KIF26A SAXO1 AVPR1B PDHX DCTN1 KCNAB1 APOBEC2 MROH2B CCL27 DUSP21 SPICE1 IDUA PLG CBLL1 RASSF4 USP1 CYP2E1 HNRNPUL2 ZNF462 HNRNPA0 FAM120C OR10A3 RNF34 CTSG SOCS3 ZBTB20 AKT1 SAPCD2 GIMAP2 WDR25 AK9 SOS2 SYN1 GTF2A1 CEACAM1 HELZ M6PR NEDD8 TRMT2A G3BP2 MYL1 RTN4 FNBP1L CELF3 SH3GLB1 TSR3 HIF1A GLRX5 MACROD1 ARHGEF15 ASF1A CHST13 ACKR3 MAN2B2 POU3F2 TRIM6-TRIM34 RAB6A TRMT61A CA3 HNF1B CENPQ CGNL1 ZC3H3 GLRX PVRIG ZNF250 REPIN1 CLCN5 ZNF575 RER1 ANKRD12 MPP3 PFKL OIP5 HAO2 CFTR RIMS4 TFAP2E PTPRS ZBTB6 CNOT3 CYP11B1 HIVEP1 MTIF2 CCND1 GPC3 TMEM145 PROX1 CSNK1E FHL3 SPNS1 NEDD1 SAG BRICD5 INTS3 LCN15 MYH7 ACSS3 ADAM11 CEP78 PDE1A RELCH ADAM17 PYY POR LARGE2 MRPS7 MIER2 ATG2A MERTK BUD31 CYP2C9 MSLN PRP4K NPY SPX GPR135 GLP2R MESP2 NPBWR2 ZNF181 PCBP4 ZNF569 HSPA14 PKIB UBE2E1 NR6A1 RFX1 CARD8 HSPB8 ZNF793 NUP54 SLC35B1 DENND4C GPR34 ZNF547 BYSL BAIAP2L1 CNTRL CCNI SMARCB1 SDC1 ZNF627 RFX4 EIF4G2 ANGPT1 SLC25A53 GPBAR1 SLC10A3 UNC5B XPO5 TRIM33 MAN2A1

Column: 41419_2023_5788_MOESM3_ESM.txt--Unnamed_94
Caption: on five independent GBM expression datasets for all the human TFs [33] (Supplementary Table **S2**)  Supplementary Table S2
Genes (931): IDUA PLPP4 GBP3 NFKBIB GRIK5 CPNE4 SMPD3 INPP1 ABCB7 EIF1B TTC3 NR3C2 MYB KIAA0513 NR1I2 ZFP69 B3GNT3 DYNC1LI2 FGFR4 BCL6 CKAP2 BCR EHMT1 SHLD1 SOX12 RARA SOX8 ZSCAN16 PRPF38A KAT8 ZNF660 DCTN1 ATP6V1B1 RNASE4 MAP2 ADCY2 SCAMP4 KCNMB1 FBXL16 LAMA1 RHAG SCARA5 SLC25A27 PIP4P2 GNRH2 SERPINA1 NR4A2 ZNF75A KANSL1 CYP4F2 EIF2B4 FASLG CLNS1A SLC41A1 PEX1 THAP4 RAVER1 PATJ CATSPERB EP300 UBN1 SETD7 DTX3 KLK2 ZNF266 YWHAQ RNF4 EEF2 CCNP TOGARAM1 PYY ZNF260 FAH NRG1 MBOAT2 PSD2 CPOX DEXI NUPR1 OR10H2 RBPJL PRKDC ERCC6L2 GRIA4 AGAP1 LIN28A BORCS6 PAX1 BOD1L1 ZNF646 SANBR CLN6 POMT2 POLRMT DCX FAM76B ADAMTS12 ZC4H2 ZNF235 CHUK CDK14 BCAM ST7 SH3BP4 FUBP3 UNC93B1 MICU1 BPIFA2 ZNF703 KLK13 GYPA ZNF516 GPX2 AVPR1B TFG CXXC1 ZKSCAN5 ZNF528 CENPK ZNF256 NOVA1 ADGRG3 ADAMTS18 MEA1 STARD10 RPS6KA5 ACBD6 ZMYND8 KDELR3 CRABP1 FUT5 SDHC TRIM31 CIITA CLSTN1 CACNA1B LRRC4 COX10 CEP43 ZNF84 ODF1 EPHX1 POU3F3 POLDIP2 GLYATL1 SPPL2B TXNDC12 CACNA1E P2RX2 ADGRF1 STIM2 PFN2 RSRC2 RSF1 ITGB6 MEGF8 VAMP5 WFIKKN1 MYBL2 HMGN1 TLE5 INHBC CYP11B1 INPP5E ATP4A PDP1 CELF3 ACAA2 BCAS1 CHRD GTF2I ZNF277 SPAM1 ARAP3 KDELR2 SCN3B CD2AP VWCE ZNF76 CAPRIN1 G3BP1 NCAPD3 POU2F2 EIF3L CHI3L1 IL21R TYROBP LATS2 FABP1 FOXJ3 NCBP1 PEX12 ALX4 HSPG2 ATAT1 VPS26C SMARCD2 SNRNP25 OSGEPL1 TNS2 ZNF549 PACSIN3 ACSL1 GBP1 HOXD9 PLD1 S100A7 SNX12 ABCC1 IKBKG ZFYVE9 SYN3 TOPBP1 TCF23 PPP6R3 VPS9D1 GPR18 ZNF784 SCHIP1 BBOF1 TAF1A SPTSSA GFI1 POLB SRSF11 ATG14 E2F5 PTX3 MGAT5B OLIG2 HNRNPUL2 ADAP1 PCBP1 DDX39A BBX CXorf38 NMUR1 SETD4 WAC ACTR5 DNAJC13 XPNPEP1 ZNF91 HDAC6 COL5A3 RFX3 AP1S1 FABP2 STAM KPNA5 ZNF567 TXNDC16 CCDC15 SLC12A7 CELA2A RNF166 E2F4 PPWD1 RIC3 RBIS LIPE RPP14 EXOSC7 CDK3 CISH SYK DHRS12 KLK8 RICTOR GARIN4 PCNX4 NKX2-2 ESRRB PNPLA2 BRD3 PPP4R1 AMHR2 HSF1 MRPS27 PRKD1 LMX1A GJA3 DDB1 PI16 GABRA6 GUCA2B ADGRD2 DCAF10 GABRB3 CLDN9 TNXB MIB1 ARHGEF4 ADRB1 GLRA1 SEC22A GPR161 C11orf87 CPNE2 CD63 MAP1S MAGEA11 CDH18 KCTD20 TGOLN2 CRYBB3 PAK1IP1 ZNF462 TASOR2 TM9SF1 DPY19L3 MNX1 EXOSC8 CHERP PPM1E PLPP3 GUCY1A2 CLCN4 C1orf116 UCN3 ZNF512B MAPK11 NANOS3 LIN37 NXPE1 TMEM59L ZNF618 C8A DUSP16 EZH1 KMT5B CIB3 TMSB10 PKD1 HIC2 DDX54 TMEM106A APPBP2 PHF3 VDR XRCC4 MEX3A CCNB1 MED6 CCL21 KRT83 LRIG1 DHODH RBL2 LIF SPEM2 H2AP ZDHHC22 PTPRU LCAT COMMD8 ZNF20 ALDOB PITPNC1 PDE7A FAM221A INTS8 PIBF1 LAMA5 CIMAP1A PMS2 FUT6 RUNX1 FSTL4 YTHDC1 TRIM15 OR2J2 TTC32 UGCG TMPRSS6 MLKL ASF1A KIF3B ZNF449 ZNF446 GRIN2B ACTL8 TP53BP2 MRPL41 CARM1 ARMCX1 NOSTRIN ZNF74 ITGA5 RAB11FIP1 CLNK LRCH3 ITPRIP CCIN AMBP SMARCB1 STMN1 NAA50 TRIM39 TES TAF8 TNPO2 GBP2 PDXDC1 IGFBP2 OR52E6 FGF6 CHN2 RECK OR8B8 PKP3 RRP1 CCAR1 SPP2 CHRNG VSTM2L SPAST ZNF225 LIMD2 SLC7A13 RIPK3 TMBIM4 RTN4RL2 HINT3 FLI1 CXCL17 MXD4 OPRM1 RHOB TYK2 ZCCHC10 NACA CARMIL2 PARVB LPIN3 HTRA2 ZNF362 RASEF RWDD2B ASAH2B RAB11FIP2 IL11 ATF7IP2 POGK WDR24 STIP1 LRRC25 MYL10 TUBAL3 SOX4 DPYD DUOXA2 KRT32 MMUT FUCA2 UEVLD RAD21 MC2R WDR81 NUS1 RBM47 ZNF532 CCNB1IP1 SDSL RBM25 BTRC NAP1L3 UBE2J2 TSPAN5 ADHFE1 FANCM SMTNL1 MORC3 MMP11 HLA-DOA CD19 CXCR5 USP3 RDX ZNF324 FAM89A TESK1 COPE ATP5PD ACE DIPK1C NPC1L1 CORO1C ZBTB43 UGT3A1 ENG ZBTB7C PLEKHF2 GPHN WDR64 SGMS1 CDC25A RPS4X MRPS17 ADAM32 KLHL7 CYBRD1 QTRT1 CELA2B SGF29 PHLDA1 NUP160 DCTD TRIM28 EGLN1 COX15 PLSCR4 FAM76A WDR90 GPN2 CLEC10A SRR ELF2 SPATS1 MBP TIE1 ELK4 NARS1 CIZ1 DEK ACIN1 ZFP90 COMP CPSF3 NBEAL2 GJC2 GABARAP PNMA2 KIF25 ZBTB35 DIS3L2 PBX1 KLF6 ZNF800 SLC22A7 GAL3ST4 MAP3K7 ACTR2 TSHZ1 ZNF274 DNAJC8 DFFA SUPT5H PAXIP1 KHSRP SIPA1 RPL14 NCR2 SSBP3 AP3D1 IDO1 EVX1 SLC4A4 ZNF92 SIN3A KIF2C ZNF416 WDR6 ZNF227 WHR1 NONO LOXL1 CIB4 ZBTB33 ZNF564 PNMA8A SLC3A1 TPD52 ZNF764 DOC2B FCGRT QSOX1 ZMYND11 MTG1 OR5M11 DSE CXCR4 MPDU1 RAB8A ACOT11 ILF3 ZNF197 SF1 BAHCC1 PPP1R1A SETD2 RAB4B TNRC6B DDX55 ANKRD46 CCDC13 CTDSPL2 CRYBB2 OMG PFN1 POU3F2 SYNC STK25 CENPV PKN1 DIP2A CRYBA1 RSBN1 TLK1 ATXN3 FNDC3B DDX17 SLC35H1 DNAJB9 BYSL TUBGCP2 CRELD2 HCFC1 EPHA1 UBR3 FOXD3 SH3GLB1 CGGBP1 SUMO2 EAF2 LRRC15 CNBD2 TRIM56 SLC43A3 PIGR PSD3 KDM4B TEX13B MMD2 FGF8 MED30 CAST NAE1 SLC13A2 APOBEC1 FASN SPDL1 ZNF765 DNAJC30 ZEB1 ADGRL1 PPFIA1 TRA2A LYPLA1 MROH7 PRR7 SMYD2 ANO8 STXBP2 TUT1 OLFML1 SMAD5 RS1 PILRB FNDC8 CHRNE PSG9 FRS2 YEATS2 ADRM1 ANGEL2 SATB1 TMEM88 HEG1 TBC1D25 VN1R3 ZNF600 GALNT8 RFX1 PRKX SLC39A6 MOGAT2 RNF11 RUSF1 CLDN17 JRK INSL3 EFNA2 NHLH1 CNTROB ZNF620 MAP3K1 ANP32A SERPINB2 AKAP10 KDM2B OR1J2 ETNK1 HOXD11 OR6T1 GNA11 MAST1 NSD1 SPEN ZNF443 ZNF337 TTC7A ADAM30 ARHGEF12 USP1 AP3B2 TENM4 AQP3 REG1B SS18L1 CREBBP CCDC138 MRPS5 C22orf15 SERINC3 DENND4C SENP7 ADCY7 IGSF10 CRYAA KCNC2 PHOX2B LYRM7 RIF1 MTCH1 NAALAD2 IFNLR1 CHRNB4 CCL19 C19orf18 CCDC47 ANKRD35 NOP2 CHRND SMCO1 DDR1 WDR83OS DTL SEC62 ZNF146 IKZF2 CASP2 ZBTB47 TYR SRSF8 SMYD5 AVPR1A CHRNB1 RXFP2 KERA UTS2R NAT14 MIEF2 ZBTB39 MYBL1 TROAP CDH4 ZNF599 SCRIB MSTN BICD1 SNAPC4 SLC22A23 USP36 SCAF1 IGHMBP2 SACK1B CDK2AP1 GP9 LETM1 STUM SCO2 FCN3 OS9 PHF7 KLF12 ZNF285 TCN1 CCDC117 ART1 WASF2 TRA2B JSRP1 PABPC1L CYSLTR1 NUSAP1 PKN2 FANCL KIF3C IFI30 CIMIP4 HIBCH RTCB NUP155 FTSJ3 ATAD2B DPH2 ATP2A3 BEST3 MASP2 AGXT COL4A2 GULP1 KCNQ4 RAB3A TULP4 DLX1 ZNF224 H1-10 CBFA2T2 KRT2 NRCAM NMNAT1 MAGI2 EFS CLEC4M AARS2 VCL AMY2B FGF18 MYNN DNTTIP2 CEACAM21 LCOR HCN4 WNT6 SALL2 LAMP3 COL5A2 ANKZF1 PPP4R2 ZNF555 SOCS3 LRRC1 CHRNB2 ZNF175 MED19 ZNF112 PRAMEF12 CFAP410 NT5C3A SPNS3 RARS1 PRDM16 SLC25A46 PLA2G4A SEMA4D NECTIN2 CCR6 KLHL31 CCDC38 DLGAP2 MPND ATP1B2 EIF4A2 GPX7 CTSC SUFU DUSP21 EFNB2 ODF2 C17orf75 AP5Z1 WDR49 SYNE4 TMEM106B DNLZ PPP1R9A TANC1 RNF26 FBXO11 DMRT1 GPR37 HMGA1 REG3A HSPA5 NDOR1 SH2D3A KLHDC3 CCDC134 ZNF675 AP2B1 CCDC93 RABGAP1L PHF21B GNAL LMF1 SMCHD1 SSX2 PURG KCNJ12 RTEL1 TMEM47 CACNA1F OR2Z1 CSN3 TGDS TM4SF20 BCKDK MOB4 RAB25 LAPTM5 ASNSD1 RHBG SOS2 RBPMS AGTR1 GP2 FNBP1 IKBIP NF1 AKIRIN1 CARMIL1 NPAS3 EML3 ERCC3 B3GNT4 C1GALT1C1 DTNA SQLE CNGA3 PIP5K1C SFTPC ZBED8L THOC6 ZDHHC18 ZNF268 NETO2 ANKRD12 TAOK3 CHST3

Column: 41419_2023_5788_MOESM3_ESM.txt--Unnamed_95
Caption: on five independent GBM expression datasets for all the human TFs [33] (Supplementary Table **S2**)  Supplementary Table S2
Genes (904): OR2J3 TM4SF18 ANP32A SALL3 KRT6C ART4 ZNF140 SEC16A CCT6A LYRM1 WNT6 ZNF251 H4C3 RHO RSPH6A EVI5L FKBP8 ONECUT2 IL17RC RIMBP2 RNASE1 RAB40B SLC8A1 OR1D2 CPNE7 ZNF445 RNF133 GP9 MAPK8IP3 ZFP37 RGS14 EFEMP2 PRIM1 BCL11A IL34 CPLANE1 PDK1 TFF1 CIDEC CELA2A ZNF566 KBTBD6 ANKRD46 ADGRF4 KATNA1 NDUFC2 ACSL5 PLD2 SUFU POGLUT3 MLPH ARL6IP1 ADNP NKX2-8 TIMM23 COL11A1 ADAMTS7 GALR3 HHLA1 BPHL ZBTB39 GINS1 BCAS4 GJA10 DEFB118 WDSUB1 ANXA9 PIK3CB ARID5A C7orf33 DNAJC15 ASNSD1 MPP7 MTMR9 KHDC4 BEST2 ZNF513 SUPT16H SPEF1 BRD7 SAE1 RHBDL3 CCR1 STPG4 SOX4 KLC2 TANC2 RUNDC3A DICER1 EIF4B UHRF2 OSBPL2 EIF2B1 PDZD2 MNMIP1 POU3F3 CADM2 NRM MTOR SRF REC8 ZNF565 ORC6 TSC2 PRP4K DLL3 N4BP2 MCM10 DAZAP1 YIF1B COL11A2 MBOAT7 SERP2 KRT77 PLA2G4B MAP2 USF2 GPR171 FUCA2 GAL3ST3 ZNF44 GFRA4 SIX5 MAP2K7 ELAVL4 BCL6 KLRC4 KCNE3 RCBTB1 ADM NR2C2 UGT8 PPP1R8 DGKA ZNF573 HTRA3 FAM110B DHODH SH3BP4 RBM34 ZFPL1 MPZ TCL1A SPPL2B SUCO P2RY1 SCRIB PLEC VIM OR1J2 PDPK1 REG1B SLC16A9 ZNF556 CKM DRD2 SNRNP200 FLNB KHDRBS1 ZCCHC14 FOXI1 CDC7 TOP3A SCAF1 ZNF91 ZFR ZNF41 TNFRSF10D POFUT4 MPHOSPH8 TIGD1 POU5F2 ZNF708 ZNF638 ATM TRIM4 SCGB1D4 ERBIN MDH1 RHOB WDR72 CLDN3 IRF6 CTSG DMBT1 MTMR3 DEAF1 TFAP2A CYP4F8 NEU3 ZCCHC8 PAX5 ZNF608 MED13 SYNJ2BP TNFAIP3 ETFDH ESRRG OR14J1 XKRX YEATS4 CDC25A OPTN ARNT2 WNK2 IL1RAPL2 DPYD BBS9 EIF2B5 EPO NCBP1 GGA3 AGER RPN2 CCL11 HPS4 BPTF ROBO2 MAPK14 COQ5 UGCG DNAAF3 ZNF629 THEM4 ZSCAN10 HYCC2 RAB6A RORC GNB3 KRIT1 ETFB GARIN4 PPP2R1A ZSCAN16 ARAP1 ETV6 ZBTB7B KCNK15 EGF CRMP1 ZNF311 PEX1 CCL1 NCOA4 LCP1 KANSL1 METTL3 ZNF562 PRR5 ZNF335 ST8SIA3 MAP4K3 HOOK3 RAD54L2 GPR31 C8B CHMP4A LAMB1 KATNBL1 GNAT3 TEDC2 CNTFR TTC3 CTBP1 AGO3 TNFAIP1 NPHP1 RPS14 ZNF217 TCAF1 TNFRSF13B KDELR2 NLE1 KLHL11 SACM1L CSH2 EPM2AIP1 ADM2 ASAP2 ZNF189 PCF11 HES6 SLC7A5 PTPRE GAD1 KLF1 MAML1 CLC PHLDB1 OXSR1 MSANTD2 SSUH2 DNAJC14 FCER1G CX3CR1 SFPQ EIF4EBP2 RICTOR ZFP30 FBXL5 TPRA1 TNRC6B SV2A COL9A1 CNKSR2 SUGP1 GFRA1 BORCS6 ZNF3 CCNP SCAMP2 SMAD5 MGA GUSB ING3 HERC1 ENPEP UBOX5 PCLAF ZNF132 GPR152 UNC45A ZNF133 PTMS EXOC6 CHST6 GSDMB DPT MTSS1 ZNF569 PPP2R5E CACNG2 ZKSCAN5 THSD7A GTF2I USP37 DBX2 ERH ZNF805 ZNF317 USP30 TSPO2 ZNF524 SLC51A CEACAM4 COQ8B MAP4K2 PPIP5K2 JDP2 CACFD1 ANXA6 TP53I13 ZNF703 BNC1 ATXN2L GYPA CPOX SLC19A1 KIT NYNRIN CUL9 DAD1 ARVCF AIP TAOK1 GNRH2 CAVIN3 ZNF8 RACK1 MTX1 ZBTB7A PJA1 FOXA2 OR5L1 UBE2C MZF1 BSDC1 ZNF155 DNAH3 TSC22D2 KANSL1L CEP104 CACNG3 ZNF639 SOX10 MPO ICAM3 MLLT11 CRYGC ARHGAP26 CCDC14 KIAA1614 CD244 SLC17A3 ATP2B2 NOC3L ZNF471 STK11 ZFP36L1 CHD8 EPPIN RANBP6 INSM1 DNAJC2 MECP2 FLT4 SS18L1 TMEM25 PLOD2 NF1 PRPF40B STOX2 RB1CC1 DNAJC8 ZC3H15 HENMT1 DPF1 ZNF428 PTGFRN LILRB3 FGF4 GPR135 CSNK1G2 ZNF521 IRAK1BP1 CHERP MAML2 FASTKD5 TMEM174 NMD3 CGA MTMR4 TOX AFM TCF21 CX3CL1 SCAI HMOX1 NEMF TIMELESS TRMT1 UCN3 H1-4 SEC61G COA5 PRM1 MED8 RNF34 SBNO1 AFAP1 CAP1 NEUROG1 SEC11A NLRP3 SLAIN1 ZNF235 IFITM1 WASF2 TRMT1L TFE3 RC3H1 PDIK1L LAD1 TLR3 TGFBI NAT14 EMILIN1 GTSF1L CDAN1 LRRC8B AIFM3 VN1R5 SERPINA5 EEF1AKMT2 NOCT CD58 SEC24A EHD2 LTB4R2 ACTL8 GGT1 GSDME XPNPEP2 MSL1 GNL2 NCAPG STRIP1 FGA KMT2A CBX5 FHL5 FKBP1B RALGAPA1 CYBC1 KBTBD8 GSPT2 ZGPAT RDH11 INTS8 WWC3 TCOF1 HILPDA DVL1 OR3A3 SFN SIRT1 CHRNB3 ATMIN GLA ZNF676 MUC6 PUS7 GZMM SATB1 ZNF136 PRDM15 GCN1 DVL2 MED1 MAP2K2 DNAJC24 RNF146 KLK2 TRIM23 EIF3F CHRM4 AP1S3 OSGIN1 SRR MLN SECISBP2 IFT70A FOXN4 SLC4A1AP KDM4B FHL3 CYP2A7 SLCO5A1 ZNF704 ZNF197 SH2B3 SOX11 CRYBB2 GLIS3 ZNF146 ATXN2 PTN LARP1 ZFHX4 RBM4 SCRT2 BTBD1 CCNT1 EBF2 DCUN1D3 NALF2 PCMTD1 SCN3A ZBED8L KAT6B GPATCH2 TM9SF2 ADAD1 ATP11C MAP3K4 B4GALT1 ZFP69 SLC4A5 ZNF75A BLID RNF123 ATP4A LHX5 POLR1B F2R CS CTHRC1 AP2M1 CLCA1 SAFB2 ZNF200 PTGER1 ING4 P4HA1 TAF11 TCEAL4 SDE2 CLEC4M IFT80 MKI67 PNPLA2 GPM6B RHBDL1 ABHD17A RFTN2 TRIM31 MUTYH CEP164 CREB3L4 NR1I2 SLC29A2 CIMIP4 MTDH PRTFDC1 EPHX3 GABRQ APOA1 OPRM1 STRN4 ZC2HC1A PTPN13 CBX1 ATRX ANKRD11 NTS MBNL2 PIK3IP1 CD226 SEC31B GBE1 FAF1 SNAPC1 MAP3K2 CZIB ADRB3 PKIG PGRMC2 KLHDC3 CEP57L1 ZC3H7B TINAGL1 NBEAL2 CHRND CD70 RCAN2 PPP1CB CTDNEP1 TXNDC15 VAX2 XYLT1 RAPGEF2 LAMB2 GZMH CANT1 ZDHHC12 LECT2 ZNF112 PRPSAP2 SP4 WDR74 ENY2 IL7R LRIT1 TRIM3 VPS37D SEC23B PAICS HUWE1 CRH GBP5 FAM133A PRPF4 FERMT1 PRUNE2 GCG NCR3 FCRL2 RYBP PKNOX1 EPS8L3 KLHL17 CCT4 TOR1A AMH CAPZB GPA33 CDS1 FIGNL1 TEAD1 DDX6 SMARCA5 AIF1 ATP10A PALM2AKAP2 CTSL SOCS3 ZNF300 CSNK1E ZNF227 ZNF45 F2 GNAT2 ZNF366 VAV3 EXOG FNBP4 EMC2 CRCT1 DHX16 CEP295 COQ4 CALD1 GP2 LY6K LYST PLOD1 GSTA1 MAT1A PEMT LTB4R LTBP2 GPATCH8 RECQL DENND2D ZNF74 NPAT SMG6 UPK1A AQP8 PSMF1 JAKMIP1 PTBP3 UBA2 FAM9B TLR2 CSMD3 ZNF540 RUFY1 ZNF224 CACNA1S SMARCAD1 P2RY4 GOLGA4 RFX3 RFX1 PXK CASP6 ZNF229 BUB1B ZNF180 ABCB9 ARNT GJA5 GPR62 SPDL1 KIF15 ARF5 GKN1 APOBEC2 NELFCD CD300LG PPM1B FCER2 MID2 MRTO4 ZNF83 SYT17 UBE2J1 SSX3 DHX9 HNF4A EXOC3 HPD GJA1 CA9 ATP6V0C TAF1L TUT4 ANKRD17 VSX1 ZNF329 CCKAR NKX3-1 ACSL4 CRY1 GOLGA7 ACACB FCRL4 SYTL2 HOXC10 ACTL6B RGCC C1orf116 SAFB SPN RCOR3 FBLN2 ATP2A3 ME3 SGSM1 LRP5 IL4 MYT1 FOSL2 CLTCL1 ZBTB7C DLX2 KPNA5 DZANK1 TMPRSS6 NFAT5 FNDC3B PHF21B ALYREF CYP26A1 TPSD1 MYH3 PLS1 POLA1 FEV PARD3B CEACAM7 ATP6V0A4 CCDC112 LETM2 STRADA PHLPP1 TRIP6 IFI44 NDC80 BEND7 AGT ISM2 METTL2A LIG4 RPL3 PCBP2 NKD2 DOHH CUL5 CSF1R GAS2 SET OS9 KRT19 TOP2A MGRN1 DDX19A ZNF783 CALB2 CFHR4 LINGO2 STK38L INPP5B ATP6V1B1 C1GALT1 CRABP2 PRR18 CD44 CD1C MT1X CLPS QSOX2 RBMX2 ZXDC CIB1 USP33 ALG13 CCS CIMAP1D TDRD1 TRIM13 PARP2 TANC1 FASLG H4C13 CARD10 ADAT3 LPIN1 EDAR GDF15 FGF12 TLE6 MPG TSHZ3 ORC4 PHF2 PRKRIP1 PEX19 TP53AIP1 SCO2 ZNF614 ISG20 PAK4 TMEM158 TNNI3K UGT2B7 SIRPG ABCE1 ITPK1 CEP192 C10orf95 IL15 ADGRG2 PXN SMC4 BASP1 PIGW FAM3A TGFB1 RPL27 SAMD13 AP2S1 MAPRE3

Column: 41419_2023_5788_MOESM3_ESM.txt--Unnamed_96
Caption: on five independent GBM expression datasets for all the human TFs [33] (Supplementary Table **S2**)  Supplementary Table S2
Genes (913): XDH PRSS58 KRTAP11-1 ZNF711 HTR2B S100A9 B3GNT5 FKBP14 OR2J2 CFLAR PXMP2 ABCG4 BOLA1 IL21 ZNF205 UHMK1 S100PBP KIF1B OR10T2 HELLS ZFP69B TJP3 YJU2 MAGEF1 GXYLT1 TIA1 SP2 SAP18 HNF4A CEP41 SPIN1 PYCARD ARHGAP15 RABGAP1L ZNF586 SEC23B FAM43A CBY2 HENMT1 TSPYL2 ZNF19 DHX30 CA6 ELFN2 FNDC3B KLK14 TMEM175 PKN2 SPAST GAMT SNW1 TTC32 BAIAP2L1 ARTN PRR5 AGTPBP1 COPS7B LILRB5 AKAP13 OMG ZNF567 ZFYVE27 STX4 UQCRB PTPN13 MAPK15 CCDC124 GBP2 PYGO1 COMTD1 ZNF358 VNN2 P2RX2 C5AR2 GPA33 STK40 RIN2 EVX1 MYT1 ZNF322 ZNF43 TAF1A CDK4 CTSG NNT NSMAF PRPF39 NFKBID SET STRBP ACVR1C MOS KLHL25 DSCC1 FMR1 FLOT1 TGM3 F13A1 CD302 ACVR1B ZNF318 DHX36 DDX3X BATF PLEC ATXN3 ZFP64 EGF TMEM147 SPAM1 BFSP2 OR8D4 KDM3B OR2H2 TBR1 RFTN2 LAMP2 GPX5 ZNF335 ACSM1 FAAH2 MIER3 NOL8 COLGALT1 PNPLA2 TMPRSS15 CLDN6 PARN CYP4F2 FGF3 SLC25A25 FGFR4 BRF1 ANKRD12 COX6B2 POU6F1 EPHA7 CXCR5 FOXC2 TRAM1L1 CLDN18 BCL9L IKZF3 MAP3K9 CNGB1 BICD1 PTPN12 RBM15 BRD8 RRAGD GNB1L CREB5 PRPF40A SMAD2 ERN1 DEDD PAFAH1B2 ANKRD2 CHRM3 ARID2 CBY1 VAT1 CALML5 DRAM2 C1orf53 FRAT2 SF1 APC2 KLK5 LAMC1 F11R METAP2 ITGB5 ZBTB25 XYLT2 SEMA6A GPR32 PCDH8 DHH RAB40B MBTPS2 ZNF16 TH PAX6 YIPF2 PAXBP1 ZNF324 UBE2S RBM14 ZNF333 NHLH1 SDR9C7 ESR1 MFSD6L ZNF460 CLCN4 ABCF1 ELMO2 CEPT1 CD19 FBXL6 EMP3 EAPP FRMPD1 TMEM185A RASGEF1A SLCO5A1 HPSE2 PPM1B ATP8A2 SH2D1A GPR21 CDSN SPDEF CIRBP HABP4 GRAP ABHD3 THBS1 GPR12 CCNJL LPP MED1 GPR39 ZNF614 ATAT1 TRIM62 PIMREG CEP68 PHF13 ZNF511 RAB42 ATN1 RPL27 SIK1 ZNF585A ZNF285 TTPAL TRA2B BAIAP2L2 LRIG2 SERPINA10 TOX3 UBOX5 ADGRD2 CNTN5 ZNF573 SELENBP1 WIZ SRRM1 PTGFRN GPR171 KIAA0408 CSNK1G2 TUG1 GSE1 TRIM35 STXBP1 KDM5B ZDHHC11 SRSF4 NFKBIZ C6orf15 SAMD4B EXTL2 TRIM15 LCN1 RDH10 ASMT DNAJB12 SHC2 LGALS3BP ILF2 RFX3 ASB4 SENP2 BIK CYP1A2 LCP2 ZNF678 SPACDR LAX1 COL15A1 SLC26A1 CACTIN CRYBA2 PLCB1 LSAMP PTPRN CLPTM1 LYPLA1 ZNF345 SHH MIS18A USP1 UBE2J1 MYB SLC39A14 TMEM220 MOB1A EFCAB7 SALL1 APC ZNF337 CDC6 TNS2 ZKSCAN5 UBAC1 PDZD8 TARDBP OTUD7A OGFR C1QL1 TMC6 TMEM260 ZNF696 VN1R1 ARHGEF11 RPL36 NPAT BRIP1 LDB2 TRIM26 MPP7 PPIL2 ZNF397 OR1C1 LYSMD3 APOOL APH1A NMUR1 TMCC1 CREB1 SFXN2 PYROXD1 SLC2A10 RANBP3L COQ5 RFXANK LTK NEU3 SGMS2 C2CD2L PGAP4 E2F4 SEZ6L NUP210 RPL37A KIDINS220 MAPRE2 TNNT1 HDGFL1 CKAP4 MYO6 TET2 AGPAT1 KCNE1 MAPKAPK2 UBE2Q2 OSGEPL1 GAK SART1 MTM1 RPS6KB2 DSEL POLR1C EIF2B4 AQP4 POGZ IRF2BP1 YEATS4 EMILIN3 TTYH3 ZFP28 MUC2 OR4D5 TAF5 GZMK CNRIP1 H2AP SYNE2 EPHB4 PPP5C YY1 RNASE4 ADNP2 AEN ONECUT2 CIDEC ZNF701 ACTA1 CRYAB MRC2 ZBTB33 GSDMC MAST2 SH3BGRL2 GNRHR TNPO2 VPS13C KCNG3 RUFY1 CEP350 ADGRE1 KIFC1 MUC5B CHRM5 KARS1 ZNF85 TOMM40 TMED7 POFUT2 COMMD5 PTOV1 KLK2 APCDD1 ELOC FBXO46 ZNF558 FNDC8 CCL19 NETO2 ADAMDEC1 ESCO1 CACNG5 PRSS27 PLEKHB2 PHACTR2 ZNF26 TTF1 MSX2 DNAJC18 DDAH2 GAPDH ASB5 CCNJ CHRNA2 CCT8L2 ZNF30 RORC CCDC121 MOB4 ASF1A ICOSLG GARRE1 EML2 MATN1 CHRNE TBC1D10B ELANE MYOD1 ATP2C2 RS1 ENTREP3 CNP MEGF8 NOL7 NIPBL CDH16 ZKSCAN7 TRUB1 NPHP1 GNRH2 MCM4 CLDN23 DFFA HPX KDM5C GTF2I PHLDB3 HAO2 CTSD CPA1 TRO ARFGAP1 TM4SF18 RAP1GAP2 PPDPFL CCDC191 BAIAP2 C5orf47 TRIM25 PLAGL2 CCT8 AMIGO2 TRIM2 ELAVL4 MAGEE2 VPS13B DAXX PLXNA2 TRMT13 AKAP10 CRCT1 SLC6A18 RNPEPL1 ALG10 UTP15 ZBTB38 HSH2D PAGE5 AXDND1 SLC22A8 SIRPB1 ENHO MMP1 TVP23B RAB15 PASD1 ZNF467 ZNF606 ZNF462 ACO2 FOXN3 ANKRD9 PSTK ADRA2B SPICE1 CCDC88C TMEM40 PIGW ANXA2 CKM GARIN3 FHL3 SOX11 ZNF300 SMC3 UPRT ITPKA RLIG1 AGPAT2 CRISPLD1 DZIP3 SLAMF7 SETBP1 ARPP19 GKN1 OR7A5 MGST1 SLC16A1 METTL9 KDM4A ACVR2A BTBD7 PCBD1 ATXN2 DNAAF8 ZBTB44 PAX2 ZNF253 ZSCAN26 ELF1 HDAC1 CRHR2 MAP4K4 ADSL RPGRIP1 SCMH1 RNF38 CUBN RBM26 LHX5 SPRTN ART4 GABPA PNISR LZTR1 YTHDF3 MAGEA4 LIG3 FGF6 VCAN EIF3B BEND6 CRYGC GCNT1 QTRT2 PKNOX2 PBXIP1 RGS7BP HES1 MAP3K13 UBTF CPA2 NDNF NOX1 SNRNP200 UFL1 EID2B ADCY1 CCDC18 RHOT2 GCK NALCN USP25 ASPRV1 HMBOX1 ZNF133 SUFU ALDH4A1 PAK3 GNG5 XAB2 PPP1R11 GALM PRCC AMOT KIFAP3 SEC61A1 ADCY6 VTN ARK2C CRTC1 DYNC1LI2 UBA2 CAPN10 TGFB2 CARF MXD4 ZBTB32 EHBP1L1 C8A CEMIP COASY SKA2 LAMA5 ZNF654 UBE2T ZCCHC2 MAP4K1 FGFRL1 GPR173 ZNF830 AMPD3 KRT14 KCNK2 CALCR NKTR CELA2B CCT4 MANBA ARMCX4 CELF3 CYSLTR1 SLC25A44 SREK1 ANKRA2 GNL3 ABAT ZNF175 RNF24 PAM GDF3 TPSD1 HOXC8 ZNF425 ACTL8 RPS20 BCAN SPOUT1 NOLC1 BLOC1S1 MGP TSC1 TERF2 PLPPR5 TTL MEX3A SLX4 ADGRV1 DNAJC8 SUZ12 MPIG6B C4BPA GLB1L3 DPYS TNFAIP3 SYT6 DHX37 PRRG2 TEX10 KIF11 FUT1 MSANTD2 EFEMP2 ZW10 GPM6A TBL1XR1 PI15 RLN3 GNA14 HOXD9 ZSCAN22 SP4 HHLA1 PHF3 SLC28A3 KAT6B ATAD5 WNT1 THSD1 CHMP2A ZNF225 RAVER1 CXXC4 ZNF426 FBXW10B CIB1 KIN RAX TBC1D19 MLLT10 ZC3H13 VKORC1 FSCN3 TMEM184A ZFAND3 CEACAM3 RTL9 RAB2B MAP3K10 PITX3 DRD5 TTC33 DSG2 PAXIP1 RSBN1L TRIM39 CDHR5 AVP PAN3 SETDB1 SNX19 FSTL1 CCNP CIB3 ZNF256 NEUROD1 ELOA2 SH2D2A MAPRE1 DLX5 ZNF239 COL7A1 ZNF639 OR2S2 PALD1 SFPQ ALG5 NCAPG2 ZNF420 RNF19A MID1IP1 MTMR8 FAIM RGS5 FGB TBC1D5 GAREM2 CXCR6 RLIM CARD14 SNAPC1 ZNF112 CACNG2 OTOS SCARF2 MISP SAP130 FBXO24 ZNF629 EIF5B ATP6V0A1 SMCHD1 PNN TOPBP1 ZNF74 SEMG2 CD3D ZSCAN18 NAA35 LRRC45 RNF182 TMPRSS13 KRT74 KLK11 CCDC59 DPT BCL2L10 MTMR3 CHD7 PPM1H OTC LCT P2RY6 HDX HAUS6 CASR NCR2 PSD2 FGF18 GEMIN7 CADM4 SCUBE3 TXLNG WDR83 SLC41A1 SSX1 ORM2 LPIN3 INMT NDP FGL1 GOLIM4 PEX13 DOC2A MPRIP CSRNP2 RAI1 CDH4 IL6 ZNF211 HROB HAUS3 CROCC MESP2 RNF187 WSCD1 TEX261 RBM28 PCGF1 ZNF524 SYNJ2BP CHI3L1 CHRNB3 BATF3 ARF5 ZNF571 GALNT13 ZNF280C CADM1 SPMIP5 ATM ZNF664 MED13L MRNIP KDM1A FGG PREPL CDA ZDHHC23 ALPK1 PGLYRP4 RPAP2 RIC8B NOD2 DES TMEM174 THAP2 KRI1 LGALS14 TACR1 PCDHGA3 MECP2 ABCD4 MARCKS NFXL1 TAC3 ANO4 TNK2 PNPLA5 MRPL44 ABL1 C4orf17 CENPA HIPK1 RNF166 WDR49 GNAI3 SLC13A4 ZNF512B CLU MAPK14 SIKE1 MORC2 DLGAP5 CSGALNACT2 VPS11 GSDMD SCAMP2 EPRS1 KRT77 HERC4 IGFBP2 MICOS10 ZNF257 OLFM1 CDCA3 GRAP2 TGIF2 COL4A3 ZNF688 PDPN PTGER3 GP1BA ABCC2 UBN1 BTAF1 FTCD STAB1 MB21D2 TOP1MT
